Paper: PMC11669202
Source: Rummagene, which extracts columns of genes from supplementary tables. Genes are given as human symbols even where the study used another organism, and not in the table's order.

Column: 10020_2024_1051_MOESM1_ESM.xlsx-Table_S2-Supplementary_Table_S2_Specific_genes_in_glycolysis_in_H196_Co_vs_H196_Mo_cells_and_in_MRC5_coH196_vs_MRC5_Mo_cells
Genes (32): ABCB6, ALDOA, ANG, ANGPTL4, ANKZF1, CACNA1H, CXCR4, DDIT4, DPYSL4, EFNA3, ENO2, ERO1A, FAM162A, FKBP4, GYS1, HK2, IGFBP3, LDHA, MXI1, NOL3, P4HA1, P4HA2, PGK1, PLOD1, PLOD2, PPFIA4, SDC1, SLC16A3, SPAG4, STC2, VEGFA, VLDLR

Column: 10020_2024_1051_MOESM1_ESM.xlsx-Table_S2-Unnamed_11
Genes (64): ABCB6, ADORA2B, AK4, ALDOA, ANG, ANGPTL4, ANKZF1, B4GALT4, CACNA1H, CHST1, CHST2, CITED2, CLDN3, CXCR4, DDIT4, DPYSL4, EFNA3, EGFR, EGLN3, ENO1, ENO2, ERO1A, FAM162A, GAL3ST1, GFPT1, GLRX, GPC4, GYS1, HK2, IER3, IGFBP3, IRS2, ISG20, LDHA, LHPP, MET, MIF, MXI1, NOL3, P4HA1, P4HA2, PAM, PDK3, PFKP, PGAM1, PGK1, PLOD1, PLOD2, PPFIA4, PYGL, RRAGD, SLC16A3, SLC35A3, SPAG4, SRD5A3, STC1, STC2, TGFA, TGFBI, TPBG, TPI1, VEGFA, VLDLR, ZNF292

Column: 10020_2024_1051_MOESM2_ESM.docx-0-Genes
Genes (6): CCL5, FGF17, FGF5, HK1, IFNA1, IFNB1
